Gene lists read by software from the paper's tables and supplementary files (Rummagene). Names were converted to human gene symbols, whatever the organism studied; row order is not kept.

Genes (14): BCAR1, CDH1, CTNNB1, FYN, GCG, ITGA2, LEP, NGF, NOTCH1, PTCH1, SHH, SRC, STAT3, VEGFA
Column: srep29849.nxml--Gene_symbol
Caption: with frequencies greater than three (half of the maximum frequency), which are listed in **Table 8**  Frequencies of some core candidate genesPTCH1CTNNB1FYNBCAR1SHHNGFVEGFAGCGCDH1STAT3NOTCH1ITGA2LEPSRC

Paper: PMC4944139
